Gene lists read by software from the paper's tables and supplementary files (Rummagene). Names were converted to human gene symbols, whatever the organism studied; row order is not kept.

Genes (9): ACTN2, MYL7, TNNT2, GAPDH, GJA1, CACNA1C, NPPA, KCNJ5, MYL2
Column: btt-18-115.nxml-Table_1-Gene

Paper: PMC11093124
